Paper: PMC11224557
Source: Rummagene, which extracts columns of genes from supplementary tables. Genes are given as human symbols even where the study used another organism, and not in the table's order.

Column: Table_1.XLSX-Supplementary_Table_1-Unnamed_6
Genes (56): CCL19 AXIN1 CXCL5 CSF1 CCL25 TNFSF11 CXCL1 CCL11 TSLP LIF IL17A NRTN TNFRSF9 OSM CXCL9 IL13 HGF KITLG CXCL6 TNFSF10 TNFSF14 CD40 CCL23 NTF3 ARTN TNFRSF11B FGF19 CD5 CST5 IL6 TNF CDCP1 CX3CL1 TNFSF12 SULT1A1 SIRT2 CXCL10 IL4 IL10 IL7 SLAMF1 IL18 CD6 MMP10 ADA IL2 CCL28 CXCL11 IL17C CCL20 LIFR S100A12 CD274 DNER CCL4 IL5

Column: Table_1.XLSX-Supplementary_Table_2-Unnamed_12
Genes (64): CCL28 CXCL1 NTF3 IL4 CSF1 SLAMF1 CDCP1 TNFRSF11B IL5 CX3CL1 CCL8 MIF CXCL9 CCL7 CCL19 CCL27 CST5 IL18 TNF CD40 IL2 CXCL5 CXCL6 OSM CD5 FGF19 ADA S100A12 CCL25 CCL23 CD274 IL17C CCL20 TNFSF14 IL13 CCL5 LIFR HGF NRTN CCL2 KITLG IL6 CCL13 CD6 CXCL10 SIRT2 CSF3 SULT1A1 TNFSF10 TNFSF12 CXCL11 VEGFA CCL4 IL10 DNER IL17A AXIN1 TNFRSF9 TSLP LIF TNFSF11 ARTN IL7 MMP10

Column: Table_1.XLSX-Supplementary_Table_3-Unnamed_1
Genes (62): TNFSF12 ARTN HGF TNF AXIN1 IL17C CXCL1 CCL23 CCL25 ADA IL9 CSF1 KITLG CXCL6 CST5 TNFSF14 TNFRSF11B CD274 CCL19 CSF3 TNFSF11 SIRT2 LIFR DNER IL17A CXCL10 CXCL11 VEGFA NTF3 IL5 CD40 MIF IL4 CCL11 IL13 MMP10 CX3CL1 IL10 CD6 TSLP SULT1A1 TNFSF10 SLAMF1 NRTN CCL20 CXCL5 CDCP1 FGF19 LIF OSM S100A12 IL2 CXCL9 IL7 CCL4 CCL28 IL6 TNFRSF9 CCL5 CD5 IL18 CCL27

Column: Table_1.XLSX-Supplementary_Table_4-Unnamed_2; Table_1.XLSX-Supplementary_Table_6-Unnamed_1
Genes (16): CCL4 KITLG HGF TNFSF10 IL4 IL13 CXCL9 CCL11 IL18 IL5 IL7 IL10 IL2 CXCL1 IL6 CXCL10
